Paper: PMC9963913
Gene lists read by software from the paper's tables and supplementary files (Rummagene). Names were converted to human gene symbols, whatever the organism studied; row order is not kept.

Column: ijms-24-03574.nxml--Gene_Symbol
Caption: of COVID-19 were identified, divided into 9 families. These miRNAs regulate several important genes (**Table 3**)  Genes regulated by microRNAsMCL1COL4A2MMP2SIRT1VEGFASTAT3MMP16DICER1
Genes (8): COL4A2 MMP16 DICER1 MCL1 SIRT1 MMP2 STAT3 VEGFA
